Paper: PMC3486628
Source: Rummagene, which extracts columns of genes from supplementary tables. Genes are given as human symbols even where the study used another organism, and not in the table's order.

Column: ECAM2012-461989.nxml--Gene
Caption: the housekeeping gene β-actin [25]. The following primers were used for PCR reactions (5′–3′) (**Table 1**)  Primers of real time PCRβ-actinReverse primerEotaxin-1/CCL11IL-4IFN-gammaIL-5CCR4CCR3MCP-1IL-17
Genes (7): IFNG, IL5, CCL2, CCR3, IL4, IL17A, CCR4
